Paper: PMC9171145
Source: Rummagene, which extracts columns of genes from supplementary tables. Genes are given as human symbols even where the study used another organism, and not in the table's order.

Column: Table2.XLS-Correlation-Gene_markers
Caption: Click here for additional data file
Genes (57): BCL6, CCR7, CCR8, CD163, CD19, CD1C, CD2, CD3E, CD68, CD79A, CD86, CD8A, CD8B, CEACAM8, CSF1, CSF1R, CTLA4, FOXP3, GATA3, GZMB, HLA-DPA1, HLA-DPB1, HLA-DQB1, HLA-DRA, IFNG, IL10, IL12A, IL12B, IL13, IL17A, IL21, IRF5, ITGAM, ITGAX, KIR2DL1, KIR2DL3, KIR2DL4, KIR2DS4, KIR3DL1, KIR3DL2, KIR3DL3, LAG3, MS4A4A, NOS2, NRP1, PDCD1, PTGS2, STAT1, STAT3, STAT4, STAT5A, STAT5B, STAT6, TBX21, TGFB1, TNF, VSIG4

Column: Table3.XLSX-Sheet1-Target
Caption: Click here for additional data file
Genes (72): ABL1, ACER1, AKT2, ALK, ATM, ATP1A3, AURKB, BCL2, BIRC5, BRCA2, BRD2, BRD4, CASP3, CDK1, CDK9, CHEK1, CHEK2, CMPK1, CXCR2, DHX9, DNMT1, EGFR, EIF4A2, EIF4E, ERBB2, ERG, FLT3, FNTA, HDAC1, HDAC2, HDAC6, HDAC9, HMGCS1, HSP90AB1, IKBKB, JAK2, KDM4A, KDM4C, KIF11, KIT, MAP2K5, MAP3K7, MDM2, NAE1, NR3C1, PARP1, PDE4A, PDE4B, PDGFRA, PIK3CA, PIK3CG, PLK1, POLA1, RAD51, RB1, RHOA, ROCK1, RRM1, TERT, TIAM1, TOP1, TOP2A, TOP2B, TP53, TRAP1, TUBB, TUBB1, TYK2, TYMS, USP13, WEE1, XPO1
